Paper: PMC6948000
Gene lists read by software from the paper's tables and supplementary files (Rummagene). Names were converted to human gene symbols, whatever the organism studied; row order is not kept.

Column: 13148_2019_805_MOESM1_ESM.xlsx-a_alcohol-Unnamed_3
Caption: the reference studies identified, using the EWAS catalogue (complete test statistics in Additional file **1**)  Additional file 1. EWAS test statistics (PURE-SA-NW vs reference study) for: (a) alcohol consumption; (b) smoking status; (c) BMI; (d) WC; (e) lipids; (f) CRP and (g) age
Genes (221): INPP5F, FBXL18, TRA2B, NR3C2, STK32C, SLC11A1, WWTR1, MTCL3, ELOVL6, BMP2, ARHGEF3, EIF3B, CD96, PCDHGB5, NPM1, TXNIP, SLC1A5, ZSCAN25, CBX3, RGS10, RPL23, FAM241B, STAT5B, SYNCRIP, TPD52, SINHCAF, PRKAG2, FBRSL1, DOCK9, HOXB3, CYP26C1, B3GNT9, RPL12, SH3TC2, NOP56, RBMS1, JDP2, RPS6, TXLNA, LRIG3, SCAP, ADAMTS1, CRISPLD1, DYRK2, BAIAP2L2, HEXIM1, TPBG, SCRIB, SKI, VPS37B, TRIM69, CDC42SE1, NME2, NFIX, HMGA1, DNAJB6, ATF4, PARP9, CSNK1D, RASGRP1, NUDT4, CBFA2T3, CLASP1, F2RL3, LSM7, DIPK1A, C6orf132, CCSER2, LRFN1, ITIH1, POU2AF3, RPTOR, SIPA1, RPAP3, ZNF385D, CHRNE, BMF, CES3, ARID1A, FBXL8, SLC6A9, MBNL1, ESRP2, HNRNPF, ANKRD55, MAB21L1, CDC7, SARM1, ANKRD11, MYO1C, ENTPD1, PNKD, NLRC5, CCDC68, NEK5, TAF13, MAD1L1, SLC38A2, SLC7A5, SMYD5, HLA-E, ANKRD44, OBSCN, RRP12, PRPF8, ZNF267, TAP1, NDUFC1, EWSR1, EHD4, KCNA3, GFI1, ITPK1, ADCY4, C1RL, IKZF1, ARRB1, CHD2, SORBS1, SLC20A1, TANGO2, ETV6, KIF22, GPT2, LMO4, EEIG1, STAM2, DOC2A, PSMB8, DHX16, PPM1F, VDAC1, BCAN, ITPR3, ANKS3, ARMH4, RHOG, GALNS, PARP10, PPIF, PTPRCAP, GRK6, RNF144A, CDK6, SLC7A11, LRRC8D, COMT, SOCS3, MON1A, GTPBP2, RPL36AL, TSPOAP1, FBLN7, MYC, PTBP1, BNIP3, LARP4B, MYLK, GABBR1, PRDM16, MAST3, NCOA2, MDC1, ABCC1, PPP1R10, PTBP3, FLRT2, ZNRF1, PRTFDC1, HSF4, SLC43A1, HDAC4, THADA, BAHD1, NADSYN1, SUSD6, PRSS23, GLTPD2, RAVER1, PHGDH, CGAS, RNF39, RSAD2, CCDC71, AHRR, KIF1C, RGS6, PURA, CYRIA, CERS2, STAT4, TOP1MT, ATG13, PEX14, PTK7, ADSL, ALOX5AP, PIGV, NTF3, PTK2, VMP1, RUNX1, PDE6A, COL26A1, FBLN2, TMEM51, HK2, HNRNPA1, LRIG1, TUBGCP2, ACTA2, MRTFA, NKIRAS2, LDHB, PLXNA4, FKBP5, PCCA, GNG12, FAM124A, DNMT3A, FAM171A2

Column: 13148_2019_805_MOESM1_ESM.xlsx-b_smoking-Unnamed_3
Genes (1712): FUOM, PITX2, PAGR1, PRXL2A, CTTN, ARHGEF2, CD44, SPTLC2, PLEKHG2, ZNF783, ARRB1, HSD17B8, ASNS, MLXIP, IRS2, BCAN, NFIB, NOP56, ZBTB45, PPP1R13L, PRKDC, MTARC2, PSEN2, ST6GALNAC3, ADAM32, GNG7, BCL3, KLHDC7B, PHF19, NADSYN1, MED12L, ITGA2B, JADE2, KIFC3, RASA3, REM2, RHOG, MMP9, DUSP1, ARL4C, CHD5, RNF44, EGR1, SELENOT, ADCY5, ATP1B2, DELE1, IFITM1, ADGRB2, MGAT4B, ADARB1, MBLAC1, WHR1, GRN, ANKFY1, PGS1, MPPED2, PDZD2, GALNT5, CPXM1, BANP, CACHD1, FAM107B, DGKA, ZNF343, LPAR2, TPD52L2, GRM4, LEF1, ZFYVE21, EIF4B, MAST4, ATP2A1, RECQL5, LHPP, LIME1, KIT, ZNF19, SHC1, KCNIP3, RHCE, DGKE, MAST3, ZBTB17, INTS1, LRRC15, CPA6, RALB, RUBCN, MPL, SORT1, HOXB4, PTPN7, GADD45GIP1, HPCAL1, ZFHX3, ATF4, SCLT1, TNFRSF4, PTK2, MYO1G, ZNF652, STARD3, PTBP3, NT5DC2, IMP3, PLAC8, ABCC3, HOMER2, FOXL2NB, KMT2A, COMMD7, B3GALT2, ARSA, UPK3A, CRHBP, ZNF577, PRR5L, IL21R, DLG4, KLF7, ZNRF3, EGFL7, KCNE3, PAOX, TMPRSS3, MT2A, FZD5, PLAT, BTBD16, PRX, MARK2, DDAH1, CCDC92, INPP5J, PATL2, TLL2, NBL1, ABTB3, ULK4, DNAJB14, CCL18, RUNX3, KRT2, ALPP, POLR3GL, EEF1D, CD37, ZNF362, TTPAL, LRRN3, SLC16A3, PPP1R18, JMY, CHRNA5, ARMC7, AANAT, MYO1C, RNF39, PLEK, RIPK4, TNFSF13B, MFSD2B, ENOX1, MYO10, GP5, ZFPM1, BCO1, SGSM2, SLA2, MYH10, ZNF544, ISG15, DNAI2, CAMTA1, C22orf39, SINHCAF, NFE2L3, FOXK2, DSCAML1, CHODL, ABCA13, ZNF692, SNX22, EPHA1, ATOX1, ICAM2, FAM124B, STING1, SPPL2B, LGR6, PPP2CA, RCBTB2, GGA3, PTDSS2, GPX1, STK24, DCP1A, LRBA, SKI, FBXO5, IFNAR1, LTB, ZFP64, DUSP4, FKBP5, LAMA3, GZMB, NR1H3, SDSL, ST3GAL1, TTC38, INF2, DMTN, RBM8A, PCBP1, RNGTT, SPTB, PHF21B, SETD1B, RARA, PDE4DIP, AP1G2, EIF3I, MCF2L2, ZNF827, MAFG, ZIC2, DPM2, KRT1, LGALS7, PLD2, ENO3, CAPZB, RASGRP1, PRDM16, SH2D7, AP2A2, CLSTN1, LMO1, KCNJ11, UBE2G2, PLAGL1, ZMYM5, CSF2, RAB3C, S100A5, TRIP6, AURKAIP1, MPDU1, RANBP3L, THEM4, TLR9, SLC50A1, LATS2, CX3CR1, PTGDR, RYR3, TMEM121, C2CD2, CLEC3B, TOP1MT, FBXO17, SEMA3C, SLC18A2, STAT3, CAMK1D, RAD51B, PRKCA, SLCO4A1, CRTC3, IL17RC, RGS14, SLC15A4, ACSL6, ELOVL2, PSMB8, MKLN1, RGS10, CNOT12, IRF2BP1, PLK3, ARPC1B, RALGAPA1, KCNN4, ZNF395, SEMA3B, PCDHGA4, BICRA, CARD11, APOLD1, UPRT, TENM4, SYNJ2, RPL23A, CENPB, KSR1, PIGX, USP22, CBX4, NFIC, SGIP1, ERP27, RAB3GAP1, CLEC16A, PRKCH, RNASEK, TFDP1, HAPLN3, NFIX, LSM4, SLC43A2, CRYM, CLNK, RIN3, LAPTM4B, OTX1, ZNF320, SLC43A3, SLC2A6, PLSCR3, HUS1, ACSF3, HRH1, TMEM131L, FAAP20, SMG6, F2RL3, TNFSF4, HK3, RALA, SLC39A12, ALDH1A3, SHROOM3, JMJD8, SMIM3, RSAD2, CR2, TM4SF19, NCF4, ECEL1, DISP2, ROM1, S100A13, PDLIM7, SRRM2, ARID1A, WWC3, TPK1, UBALD2, HNRNPF, RPL36AL, F2RL1, TSHR, FA2H, CDK2AP1, PNP, ZNF236, CHD3, CORO1A, STX2, WIZ, CILP, FLT1, GP1BA, ADORA2B, HIF3A, NUAK2, XXYLT1, NUDCD3, CDKN1A, ACSS3, LARGE2, CABP7, ZNRF1, GNG11, CELSR1, DAXX, ICOS, RIT1, ASPA, GRIN1, EXOSC7, CACNA2D4, FLI1, PRF1, MINDY1, UBAC2, ATP9A, NKG7, SEMA7A, IFT172, CDKAL1, VPS52, SERP2, STARD3NL, SNX21, ARID3B, DDIT4, SETD3, MUS81, ABLIM1, MNMIP1, WDR90, NWD1, FURIN, CEP135, UBE2K, COL24A1, RNF182, PIK3R5, BAHCC1, RFX1, HRCT1, MAB21L1, GAK, SLC19A2, C1QTNF5, GFI1, UBC, SCN1B, BMF, MMP11, H2AC17, FRMD4A, BCAS4, LIM2, CACNA1D, NLK, NGEF, MINK1, ATF6B, TIE1, TIGIT, CACNA2D1, DNM3, AGO2, SMAD2, SLC16A5, NMUR1, PRKG2, SLC5A10, RASSF5, SACK1A, PLEKHG3, ARHGEF26, ABCB8, NEK7, TAFA2, PYCR1, ST3GAL4, TMPRSS4, PRDM1, HNRNPUL1, PRDM10, SLC9B2, VAV2, MIEF1, ITIH1, GLIS1, GDF11, VKORC1, CADM3, IKBKE, SAMD8, CAND2, OSBPL1A, TCEA2, PRMT6, METTL26, TNIK, POMGNT1, SYNCRIP, ZNF423, TGFBR3, COL25A1, ST8SIA6, AVPR1B, KANK2, UNK, NOL7, KCNQ1, ZDHHC1, MON1A, NDUFAF3, TTC9, RBMS1, PATZ1, MTFP1, TBKBP1, MYL6, IFNLR1, HPS6, SLC20A1, NOLC1, GPSM3, PHACTR2, ENTR1, GALNT6, RALGDS, SPEG, PPBP, GPANK1, HPS4, EDC3, SLC1A4, CCDC88C, UNC45A, ARHGEF25, USP36, SIK3, GATA3, PSTPIP2, RPS12, AKR1A1, DOK2, MYOM2, ADCY9, SLC38A12, IER3, LAMB2, PPM1L, IL16, ZNF710, LDHB, TEX19, MBP, LOC728743, LINGO3, DDO, INSYN2B, FAM171A2, CIB3, PRDM15, TNFRSF8, PROM1, NCOR2, ZNF598, IFT81, CDK20, FAM13A, TUBGCP2, APOBEC3A, MAFF, STK25, NHERF1, ALAS1, LAPTM4A, MAD1L1, BMP4, CR1, LNX2, CCDC50, CPSF1, FAM53B, LMO4, ZNF518B, CDC42SE1, THADA, VARS1, TMEM132C, SNAPC2, ZBED2, TRIM69, INPP5A, MIB2, MAS1L, SRFBP1, ULK3, WDR43, CARS2, GPR15, NDFIP1, ESPN, ATP6V0E1, LST1, SUMO3, DHRS3, SUMF2, GNLY, SERPINA1, POU3F1, TMEM129, RAPGEF3, SLC39A7, CRTAC1, GIMAP5, THBS1, PMEPA1, SRSF1, STAB1, SMURF1, SORCS2, KCNC4, RBM26, MACROD2, SKAP2, ACACA, CDK10, ADGRL1, SH2D3A, RSPO3, NCK1, BACC1, RHD, PRICKLE2, CLDND1, HTRA2, INPP5D, RNF216, TNF, SPRED2, SAMD10, EFR3A, SGCE, CMIP, VWA7, GNA12, CUTA, GAL3ST2, TRAF5, SPATA13, ELL2, KLF13, GPR68, SLCO3A1, ELP6, OSBPL6, MORC2, FOXJ3, FGD5, FUT6, PEX10, PPP1CB, GPR132, MGRN1, PLXNA1, TEPSIN, BSDC1, TAP1, LASP1, STON2, LFNG, NDUFA11, ADIRF, ACTMAP, ACBD4, CLDN10, SECISBP2L, SMG9, AP1M1, SLC10A5, TRAK1, CNR2, E2F1, NDUFS5, ASCC1, EPHA6, SLC4A1, WNK1, SLC24A3, RIIAD1, DENND3, TTLL1, SNAP91, TRIM26, ACKR3, SLC45A4, EMILIN1, PPAN, TAP2, ZBTB25, OR2B6, VWF, TM4SF1, INSYN2A, ZNF609, ZC3H12A, QTGAL, XYLT1, TG, GSTO1, ATP11A, IGFBP7, ACOT7, PRKG1, RPTOR, RASSF4, CD300LG, GP6, CDC42BPB, ATP8A2, TUBB, GJC1, EEIG1, PRDM2, GRK5, AGPAT4, FAM110A, TMEM35A, KDM1B, NRXN2, ERG, MTFR1L, IGF1R, SESN2, PIM3, CUX1, CALHM1, FGFBP2, IQSEC1, SUSD6, MTCH1, HSDL1, WDR83, RBM47, PLXND1, SLC23A2, SLC25A51, ICAM5, TECPR2, MSMP, CBFA2T3, RPL3, STK10, PITPNB, SPOCK2, SDHA, GPR155, SCARF2, RPS3A, NRG2, PABPC4, SRC, NFKBIE, PHOSPHO1, MGAT4A, TNFSF14, ZDHHC7, MIDEAS, TNK1, PUF60, MAP3K5, HK1, CCND3, RPS7, WNT6, LGALS1, NINJ1, IL4R, INPP4A, KLC2, TUBB4B, SOX18, IQGAP2, TRIM2, KIF1C, DIABLO, ABCC4, RARG, QTMAN, DOK4, CPOX, CBLN3, NFKBIA, SH2D4A, TRAF3, FCN3, PTGDR2, FAM222B, CENATAC, TOR4A, JARID2, KIF22, CACNA1C, SYDE1, ARMH4, AGPAT2, TPST1, CDC123, CCNI2, MAP4K4, BTG2, IFITM3, AK5, RIPOR1, IL3, RAD52, BMP8B, KDR, TCP11, PMPCB, RBM38, RPH3AL, FNBP1, PAM, KRT7, REEP4, KRTAP5-11, PUSL1, INHBA, TRIB1, METRNL, DGKZ, PTPRJ, SCN8A, ELK3, MYH9, NADK2, TRAF1, GSX1, ZMAT4, NEK6, PRELID1, ROBO4, ITGAL, NCAPH, TNFRSF1B, DEXI, TMC8, DDX10, TNN, C10orf105, BIVM, SLC20A2, TTC24, ADSL, LHX6, ADH1C, GTPBP1, MPRIP, TIAM2, GAS7, TNRC6B, KMT5A, APEX1, HIGD1A, FAM171A1, PACS2, TWF2, VASN, CDK6, FGR, ST8SIA1, CELF1, FBLN2, IL18RAP, MTA1, EXOC2, PARD3, FBRSL1, SAFB, FBXL18, RYBP, NPHP4, UNC119, RTL6, SRGAP1, CGAS, USP31, FBXL16, CAVIN2, PRKAR1B, HMGA1, ARRDC2, HACL2, H2BC11, TTLL9, HIVEP3, AGAP2, CACNA2D2, ARHGAP29, DGKD, THAP11, ATG16L2, ADAP1, KIF1B, VPS25, KLHDC4, ZP1, ZBTB46, SPR, GPR152, HPN, SLA, UPF1, PITPNM1, B4GALT5, RXRB, SPIDR, EPB41, KIF26B, EHD4, TNRC18, CMSS1, CCR9, MOB3A, STOML2, ITGB2, RGMA, JCAD, GNPDA1, KIF13B, MEOX1, KCTD11, SORL1, PNRC1, HDAC1, AHDC1, LMO7, AKT1, IMMP2L, UBE2B, KLHL30, DRD5, TMEM250, SLC22A17, RILPL1, PKNOX2, SLC43A1, PPP1CC, RPH3A, TLCD1, PNKD, FBXO24, MAD2L2, ITPK1, RABGAP1L, ZBTB24, SLC40A1, PSMD1, LPAR6, PRRT3, SAMD14, UBA3, CC2D1B, TP73, PPP2R5A, FOXN3, RTP5, TLR5, GRHL2, ZP2, MPI, ATP9B, PPP2R2B, PDIA4, MED15, RBM17, BCOR, CNP, NMRAL1, PRRC2A, SHANK1, FSTL4, CACNB2, SRSF9, PPARGC1B, NDE1, PRDX5, ETS2, TPM4, TOLLIP, MEDAG, WNT10A, PXN, P4HTM, PRRT1, ZFYVE28, SPHK2, CX3CL1, DOCK9, ATP1B1, POFUT1, NDUFAF5, ZBTB20, STAT4, MYLK, GPR25, PFN3, EHMT1, IFNL1, DDR1, PBX2, SMG5, TMEM108, OR5A2, TBC1D14, CYRIA, NAV2, ADAM19, SPN, SAMM50, UNC13D, MAML2, CBX7, B3GALT4, PLXNA2, FSIP1, TBC1D10B, TUBA1B, KIR2DL4, TYROBP, TMEM190, CAPN8, MCF2L, JAML, IFIT3, SPTSSB, FITM1, CERS2, SERINC5, OPRM1, PTAFR, HDGF, ZBTB7A, SFXN1, TP53I13, CNTN6, AIRE, PEAK1, TPI1, TNXB, ARTN, C3orf70, ANKRD44, TBX6, BAIAP2, POLR2C, STXBP5, ETS1, TRPC4AP, DENND1C, TAPBP, TTBK1, VDAC1, RUSC1, CLDND2, ZNF154, TNFRSF10D, COTL1, FKBP1A, AHRR, COLEC12, CYTH1, ADGRE3, ANKRD33B, PSD, PAK6, TPM1, NFE2, ANP32A, WDR48, BCAS3, GNPNAT1, MORF4L1, AMOTL1, SCAP, ARHGEF3, SIN3B, SLC35E4, NFATC1, SEC22C, OR6C4, SRSF10, CD46, IL17RE, HOXA6, ZC3H12D, GRAMD4, CEBPE, BARD1, PLP2, ITGAM, AVP, BCL7A, PITPNA, TNIP2, SPTBN5, NTF3, TCF19, FCGR3A, SEMA4B, TRIM56, ST7, DLL4, MTURN, CD247, SLC9D1, ME3, IL6R, C1QTNF3, AXIN1, CREM, BORCS8-MEF2B, CPAMD8, KCTD14, CACNA2D3, ZCCHC14, ECE1, OBSL1, GAS2, PTPN6, AURKA, RNF220, EPB41L3, KAT6A, OCLN, MFHAS1, SHANK2, HOXA7, PRPH2, KRT18, LDB2, C5AR2, C1orf174, PRR4, ADO, HNRNPA2B1, WWTR1, CXCR5, SEMA4C, ST6GAL2, DIPK1A, NRP1, ARHGDIA, MAPT, ABCB9, LGALS8, AKT3, DNMBP, SH3RF2, OGFR, DDHD1, ME1, LDLRAP1, EFNA1, GATD3, CREB3L3, RASAL2, B3GLCT, SH2B2, NAV1, PCGF3, CPA3, PNMA8B, EFCC1, C1RL, CLCN7, CIMAP2, FBLN7, LIMCH1, SPG11, HSH2D, BOC, NRARP, FOXP4, SEC14L1, DTX3L, TRERF1, INPP5E, WDR1, RCAN1, POLK, CROCC, C8orf58, ACTB, CCDC33, SAMHD1, NPPA, RAB11FIP1, PLCL2, AFG2A, ILDR1, RORA, PEBP4, CPNE3, HEATR4, PSMA7, AQP12B, RRM2B, BMPR1B, MYCBP2, GNG12, TMEM102, TYMP, DKK1, CTBP1, ELOVL6, ARVCF, B2M, RASSF1, PFKFB3, PSD3, RP1L1, MRM2, STXBP2, KCNMB1, ITPKA, GABBR1, COXFA4L2, HAP1, SYNGAP1, BRCA2, RPP25, KIF13A, GRM6, PABPN1, HS6ST1, NCAPG, NOTCH1, NOS1AP, CD96, PPCS, GRAMD2B, KCNJ12, ASPSCR1, ASB2, TBCB, PDE4D, CEP70, PAFAH1B1, MBNL1, PLEC, LRP5, DUSP6, DOCK5, KRT8, VPS26B, SDF4, OR5K2, MYH6, CREB3L1, RAB34, SLC12A9, SLC9A1, LRIG1, OXA1L, FGF23, PPIF, PLSCR1, CXXC5, CNBP, GPR62, AHNAK, ICAM3, TERT, SYT2, RGPD1, P4HB, LRFN1, RPS8, STX7, TSPAN4, ADAMTS6, LMF1, MEOX2, TMEM184B, LOXL3, C1orf226, PPT2, MBNL2, SEPTIN9, FAXDC2, ABHD15, PAX5, ACADS, TSSK4, LDLRAD3, SSR3, CNTNAP2, POLR1E, TMEM181, ATOH8, SOCS3, FAM131A, NUDT4, SGF29, ZNF677, ACOT2, LCN8, MOB3B, C10orf95, TLCD5, SLC1A5, SLC22A15, STXBP4, ALOX5AP, PIK3IP1, CREBBP, SP9, CAPN2, BTBD19, EHD1, RUSF1, SORBS1, SLC61A1, GFPT2, PGLYRP2, ADPRM, FOXA3, CTF1, SIT1, HTT, IFT140, PTPN5, NRROS, EIF4G1, EGF, DGKG, MAPK12, CORO1B, CSNK1D, RAB27A, ITGA9, TBCD, ERBB4, ANKRD6, HS3ST3B1, GALNT7, RBP7, GGT1, LRRC32, IL36R, SCN4B, CORO2B, TPM3, WT1, DLEU7, ORMDL3, WDTC1, GRAMD1A, NT5C1A, ERGIC3, ZNF385D, PAK4, SFSWAP, ACMSD, ABCA3, HHEX, ZMYND8, MDC1, TRAPPC3, XKR6, KLHL18, EPC2, PPP1R9B, CPLX1, LCOR, ARHGAP22, RPAP3, TLE6, CSRP1, ERGIC1, PRAF2, RPS5, BIRC6, IL32, RCAN3, ABI3, TRIO, MEN1, IFFO2, INPP5F, CHLSN, RHBDL3, DGLUCY, RPS18, ETV6, SEC14L3, ZBED4, CHADL, TGFBR2, ANXA13, TNNT3, ARHGEF1, SPECC1, EXOC3L4, SYNE1, CHRM1, CAPN3, CHD9, SMOX, XPNPEP1, HYAL2, STRA6, SLC25A45, CANT1, MYO6, NUDT8, CYTH4, FPGS, MTSS1, RELL1, ZNF611, EEF1B2, KLHDC8B, CRTC2, RPL35, SNCG, CERT1, KRTAP9-2, ECI1, CLCN6, CCNJL, MAN1A1, FAM124A, ANPEP, MTMR11, JTB, CD82, MPC2, CENPT, EWSR1, QRICH1, SAXO5, GCSAM, RFX7, SLFN13, PURA, RRS1, BTF3, ZC3H3, ZBTB12, VWCE, KCTD10, EVC2, EPB41L4A, ZNF267, MGAT3, RHOBTB1, LRP6, UBE2C, ACOX2, APBA2, GNG13, CHML, MAN1C1, PCID2, NOD2, CRTC1, PARP3, FGF2, TBR1, VASH2, VGLL4, NCAM2, FDXACB1, TMEM94, PBX4, RPL32, ZMYND15, NTPCR, GALNT2, FGF18, CFAP410, ASAP1, GPT2, EXT1, SDCCAG8, DHRS12, POGK, EDARADD, ZDHHC14, ANKRD11, PITPNC1, SMPD3, ANXA4, WFDC1, ENTPD7, CDH3, EVC, LPCAT1, KIF7, BATF2, ZNF578, UBXN1, SMAP1, ZGLP1, UBR4, SIGIRR, VPS37C, RAB9A, PCDH9, MMP14, KLF6, HIC1, C1orf216, DENND4A, STAT5A, RAPGEF1, HEXIM1, PLEKHA6, CHRM2, GALNS, SMAD6, CD5, KPTN, ZNF382, ZMIZ1, LRRC8D, TPCN1, KDM2B, RTF2, ESR1, SLC4A8, TRAF7, MATR3, RCC2, ERICH1, SHB, TULP4, ORAI2, ADM5, ALPI, LDLR, PTK7, KLF2, POM121C, CASZ1, RAB37, SNRK, TC2N, LSM10, SNX24, ZCCHC24, NTHL1, AVPR2, CELSR3, MYO9B, AIP, TOP1, FCHO1, TP53BP1, WBP1L, LETM1, ABHD16A, SPSB1, NFE2L2, STAT5B, PPP1R15A, DNMT3A, SMARCAD1, CNTNAP1, TNNC2, SLC6A11, RPS6KA1, ACACB, ADGRG1, CYP1A1, KDM4B, KLF11, BAG3, ATXN7L3, RPS6, PMAIP1, CSRNP1, HMHB1, XRCC3, IRF8, ADGRG5, TCEA3, NPM1, NSD1, CNN3, NOX4, SLC25A11, PRSS23, TANC1, CRIM1, HOXB3, GPR55, SYNGR1, PRR15, CLMB, PLD4, PSMB10, LPIN1, NT5C2, RTN4RL1, FHOD3, BPHL, PALLD, TRMO, SDCBP2, ARID5B, ZFAT, PPP2R2C, MS4A1, CCDC88B, SMAD3, NR2F6, FIBP, DYNC2I1, COL23A1, CAMKK1, NDRG2, MAPKBP1, NFATC2, TPRA1, POLRMT, ACSM3, LYPD6, PRMT1, LIG1, LAT, EDN2, WDR37, KIF3C, PTK6, RBM20, PIP5K1C, ZMIZ2, NADK, MAG, FOXP1, MAPK7, EFNA5, KAZALD1, PIEZO1, OGFOD3, CD38, ENTPD4, ITGA1, EMCN, TMEM150B, GRHL3, PNMA1, ACAP3, REPS1, HOPX, DENND1A, CD59, EVPL, MEX3B, ZBTB16, BSN, STK40, PIK3CD, ATP8B2, DTX1, SCARA5, FNIP2, RAB11FIP4, CLASP1, USP19, TRABD, CHSY1, PGAP3, BCAT1, NTRK3, MAL, VPS37B, MRPL55, CYP1B1, TSPAN9, PLEKHF1, PIP4K2A, ATP2C1, ZNF217, ARL5C, USP46, GIPC1, ZNF668, UXS1, SNED1, LPP, ZFP57, ANGPT2, FBXL14, HNRNPA1, B3GAT1, NME3, LRRC43, USP10, ADNP2, LGALS7B, TLE3, TMEM51, ASS1, C6orf47, EEF2, EIF2S1, GAPDH, IFT122, SLC3A1, TACC1, BCO2, WARS1, MSI2, MCC, CIMIP6, KCNA3, CEP68, ACTN4, SLC27A5, GABRG3, NFKBIL1, PIGV, SLC52A3, CCND2, SEZ6, CDH15, PITPNM2, LIAT1, PXDN, DTNBP1, BRWD1, ZNF747, OSBPL5, HIPK2, NME2

Column: 13148_2019_805_MOESM1_ESM.xlsx-c_BMI-Unnamed_3
Genes (160): CBFA2T3, IGFBP6, BSCL2, SLC16A3, MUC4, ATXN1, NACC2, PAFAH1B1, CUX1, DAZAP1, ANKRD33B, ACOX2, SREBF1, RARA, SLC1A5, S1PR1, GPR68, STING1, MYO9B, CEP135, PLBD1, ABCG1, CREB3L3, CHD3, CPNE6, DCN, KLHL18, ZAP70, NFE2L1, AKAP1, UFM1, AKAP10, ATP10A, FAM53B, TMEM63A, SLC7A11, ACKR1, LGALS3BP, SLC7A5, S100A2, EEFSEC, RNF145, PTPRE, SDF4, MLLT1, SYNJ2, NFIA, ZC3H14, WRAP73, CHD4, DHCR24, NT5DC2, USP22, DPEP2, KRT80, BLCAP, TOX2, STK40, RPS6KA2, SLC45A4, RAB40C, GPR15LG, APBA2, IL5RA, CIROZ, BEND7, DENND4B, LMNA, CD247, NFE2L2, PRR5L, SKI, SNX20, JARID2, TNFRSF8, TAB1, SOCS3, PKN1, ATG4D, EAF2, ANKRD11, HOXA3, HNRNPUL1, COASY, COA8, NHERF1, NOD2, PHGDH, SH2B2, CD82, ROPN1L, ACSBG1, TIE1, ICA1, VPS25, EFCC1, ARID1B, VMP1, CLMP, CDIP1, LDB1, SPIRE2, MAD1L1, BBS2, TGFA, AXIN1, GOLIM4, SLC41A1, SZRD1, SMARCA4, CPT1A, SLC43A1, BCL3, ANGPT4, NFKBIE, CPSF4L, FSD2, GPANK1, BAHCC1, PCGF5, MIDEAS, ZNF48, SULT1C2, AIM2, BCL9L, MYO5C, PHOSPHO1, PRKAR1B, DLG4, GABBR1, SLCO3A1, PIK3IP1, MAN2A2, RFC2, NPM1, LOXL2, ZC3H3, PDE4DIP, DAPK2, ST7, TRIO, MGAT4A, ABCC5, SBNO2, HSPA2, DEDD2, ELOVL3, FLT4, PRDM11, P4HB, UGGT1, RHBDF2, ANXA1, SLC11A1, CRTC2, SYNGR1, KIAA0319L, UPF1, INHBC, MINDY1

Column: 13148_2019_805_MOESM1_ESM.xlsx-d_WC-Unnamed_3
Genes (6): KDM2B, ABCG1, DHCR24, MYO5C, RNF145, SREBF1

Column: 13148_2019_805_MOESM1_ESM.xlsx-e_lipids-Unnamed_3
Genes (114): INPP5D, DENND3, SLC41A1, CPT1A, FOXN3, TRIB1, OSM, UFM1, NT5DC2, FAT3, PHGDH, PSAP, DGKZ, RCSD1, SCRN1, SREBF2, LDB1, KALRN, KLF13, CBX5, FDFT1, CDIP1, SRF, NCDN, SLC7A11, SFT2D3, CTNNA2, MCM2, ECE1, SREBF1, SBF1, ZBTB4, ANKRD39, ICA1, TMEM132D, POLR3GL, DHCR24, METTL8, NLRC5, PIEZO1, PITPNM2, CDH23, PFKFB4, HS3ST5, PTPRD, SLC25A13, ZSCAN5B, AKAP10, APOB, LFNG, RILP, SACS, TRIO, RIN3, INHBE, RASSF5, POR, PLD4, ADCY7, TRA2B, TANGO6, LDLR, GRK6, ABCG1, CHD2, RPS6KA2, PIKFYVE, NFKBIE, RFC2, RHBDF2, ABCC8, ANKRD6, SLC9A1, OXER1, MAGI1, SLC8A1, TXNIP, MLLT1, TUBB, CMTM7, MPRIP, KANK2, PRDM2, PIK3R5, PRDM10, THSD7B, C6orf136, FLT1, PHOSPHO1, RAB11FIP4, ETS1, AKAP6, CAP2, CNTN5, PLAAT5, PLXNA2, PBX2, SQLE, ST7, MYO5C, PPP1R10, GNG7, SLC16A3, TTLL11, RELT, SLC25A20, DENND4B, TRAF1, GAPDH, HEXIM1, RIN2, PLBD1, SLC1A5, BTG2

Column: 13148_2019_805_MOESM1_ESM.xlsx-f_CRP-Unnamed_3
Genes (126): TNFSF10, MPO, TMEM91, ZNF687, NFE2L1, MPRIP, FRMD4A, BCL9L, BLCAP, GLIS1, KCNH6, RAP1GAP2, DAPK2, SLC51A, SLC1A5, SLC9A1, NOD2, POLK, MGRN1, VGLL4, CACNA1C, CEBPE, PIM3, PIK3IP1, SELPLG, NPFFR1, VMP1, DGLUCY, SCARB1, HGSNAT, GPX1, MUC4, TOLLIP, SLC38A10, KIF21B, NAV2, SOCS3, SBNO2, SLC10A6, LIPC, GSDMC, NFE2L2, WARS1, ITGB2, SSH1, WRAP73, CAMP, PAQR5, MXD3, PHGDH, MYO1E, EMC1, TRAF1, METTL9, PIM1, SYNPO, SYNE2, SH2B2, SLC7A5, MYO5C, PIEZO1, NCDN, BCL3, TRIM71, TRERF1, FOXK2, APBA2, SKI, SLC7A11, AIM2, CALHM1, APOBR, BSN, SLC43A2, MYO18A, CDC42BPB, ATP6V1B2, RPS6KA2, NEDD9, NXN, SLC29A3, ETV3L, CDHR2, FLAD1, ZEB2, MCF2L, MAN2A2, PNPO, BDH1, PHOSPHO1, ZNFX1, KCNAB2, MIDEAS, ICA1, RNF216, SFT2D3, SLC43A1, CPNE2, NCBP3, RXRA, CARS2, SEC14L1, MRTFA, GPRIN3, SREBF1, ABCA3, ST6GALNAC3, SCFD2, PACS2, LDLRAD2, FBLN5, NACC2, AHRR, OXER1, INPP5D, NOP58, LEPROTL1, PTPN7, SETD1B, SRF, DHX16, UGGT1, BANP, ARHGEF3, MAEA, IBA57

Column: 13148_2019_805_MOESM1_ESM.xlsx-g_age-Unnamed_3
Genes (93): LAG3, EIF1, FOXG1, ATG2A, ZNF599, CCDC102B, GRHL2, BLOC1S2, OCA2, SYT7, EPHX3, DNER, TOX2, PRMT8, NEFM, ZYG11A, GREM1, EDARADD, BOK, ZNF518B, GRIN2C, PPM1E, VWA1, KLF14, VGF, PENK, WLS, SLC25A22, GPR62, ALX3, PDZD2, SOBP, AMER3, TRIM59, DNAJB2, ANKRD34C, ELOVL2, NWD1, SLC6A4, AFAP1, CHGA, PI4KB, NRIP3, COL11A2, HM13, BCL6B, ZFYVE21, MARCHF11, APOL1, NRBP2, ADAMTS17, CBX4, LIMD1, CPM, GAK, CELF6, PODXL2, BMP8A, FOXE3, LRRC23, UNC79, ATP13A2, IFI35, SFMBT1, ANKRD34B, TMEM179, AMER2, HTR7, SYNM, DNAI2, PEX5L, GLRA3, TEAD1, ERRFI1, SCG3, SCN4B, OTUD7A, C1R, CACNA1G, FHL2, PRRT4, SCGN, IL4I1, SYNGR3, NEUROD1, LDB2, ZNF423, RPA2, STXBP5L, FAM181B, SST, SP8, SLC12A5

Column: 13148_2019_805_MOESM2_ESM.xlsx-a_alcohol-Unnamed_3
Caption: (of 450K probes present on the EPIC array used here), where applicable (Additional file **2**)  Additional file 2. Epigenome-wide associations with p < 1 × 10− 4 in the PURE-SA-NW study for: (a) alcohol consumption; (b) smoking status; (c) BMI; (d) WC; (e) lipids; (f) CRP and (g) age
Genes (445): IKBKG, ZBTB17, IFNLR1, HS3ST2, FAM199X, FTO, EDEM3, MBP, HTATIP2, SALL1, USP21, TRIM38, EMP3, RNF150, MDN1, E2F6, SLC45A1, CCDC40, RBM19, ZNF24, CA7, SLC25A13, AP2A2, RPTOR, CPLX4, GAREM1, JARID2, ASCL2, GEMIN8, YIF1A, NFIA, ZNF461, HELT, POFUT2, DIP2C, USP43, C1orf162, SDCBP2, LDLRAD4, NTN1, SNX13, SGCG, EIF4EBP1, TBKBP1, NUBP1, ARHGEF12, NCOR2, HMOX2, SHISA2, BICD1, AVP, TAF4B, GLB1L2, KCNH1, TNPO1, SSBP3, LIMA1, ANGPT4, PUM1, DCLK2, EPB41L1, TUBB2B, NRDE2, IGFL3, DRC11, CCNB1IP1, DNAJC7, KCNN2, DEPDC1B, ABR, MYO5B, ZFR, DLGAP4, DDX10, TTC12, AP1S2, INPP4B, SS18L1, ACTC1, PRDM16, ADGB, DNAH17, PRKAG2, TENM4, INPP5A, TNRC18, PEX5L, CHAC2, HAND1, ZEB2, NINJ2, ITGB3BP, RBL2, GPD1L, CUX2, ZNF844, COL5A1, ALDH1A3, OAS2, VAX1, NSMCE2, GBX2, CARD19, FBXL20, TARS3, ZNF862, ELF4, DNAH11, NEXMIF, DMGDH, RIMBP2, ZNRF3, RAI2, B3GAT1, RASAL2, ETAA1, SERINC2, CASP9, SYN2, MRC2, KCNG4, RNF220, NAT1, HOXC8, FAM20C, LAMA1, NHSL2, YIPF4, TYMS, SIRT7, GNAS, MYO18B, RND1, C10orf120, UBE2N, HSPA1L, MCF2L2, CAMKK2, NCAN, RNASET2, STARD13, SLC7A11, HS6ST2, XPR1, URGCP, PDE5A, RAD51AP1, ZFYVE27, POLE, PARD3B, AJUBA, AIRE, OTOP2, HDLBP, COL8A1, RTF1, FANCC, PDZRN3, DGLUCY, NEK10, WIPF1, ERAP1, SMOC2, ADAM12, FGF1, TNFSF13B, PCDHAC1, PLXNA4, ERC1, LRRC32, DENND3, RPSA2, AP1B1, HOOK1, GIT2, P2RY6, PMF1, SYNGR1, ELP6, ARID5B, STAG1, MOXD1, MARCHF1, CAPN8, FAM209B, PLEKHA2, SDC3, COPS7B, BRINP3, ZNF436, GNAL, PKD2, NEDD9, SEC24D, TAFA2, GABRR2, ZNF695, SDHAF4, POPDC3, GPRIN3, SOX5, SUCLG1, CLTC, SLC35D2, PDIA5, CITED4, ATP5PD, RHEB, SARDH, KIAA1217, CHIT1, UNC5CL, SKA2, ST3GAL1, ADGRA1, SLC4A7, ROPN1B, SPIRE2, PTPRN2, EGFR, BBS9, NECTIN1, UGP2, CACNA1G, CLYBL, NEURL1, TMEM106C, CLRN2, HDAC4, ALDH2, BMPR1A, ARNT2, OGFOD3, ADRB1, TBC1D28, AMOTL2, LIPT2, USP4, TK2, LMX1A, CCDC39, SLC12A1, PYGL, RNF19B, SND1, LRRIQ1, ADAMTS16, CACNA1A, LATS2, THRB, ATP5MG, UTP11, CCNG1, MYL4, ZNF260, SOX2, TECR, BAHCC1, TMEM170A, MTREX, ARRDC2, SIL1, EPB41L2, ARHGAP24, IGFBP2, SOX21, FHOD3, RGL2, KMO, TMEM240, DNAJA3, RCVRN, THNSL2, GREB1L, MEGF10, GREB1, ZC3H3, SIRPG, ARSG, HSPH1, TMEM182, COMMD9, NR6A1, KCNQ1, PROM1, CTNS, ARHGEF39, UCP1, AMY2B, DAB1, TUBB6, ZNF582, CACUL1, IFITM1, RIPOR3, DAXX, KSR1, LIMS2, RXFP3, ARHGAP32, ARHGEF10L, PKNOX2, NOG, CACNG3, SEMA4D, B4GALNT1, CYP2R1, KHDC4, MAB21L1, NMB, SFMBT1, CDH13, H3-3B, MSX2, SLC15A3, MARK4, ZNF48, LIPT1, RTN4RL1, STK38L, PHB1, MYADM, TSC22D3, ACSF3, CACNA2D4, OR10G3, RASSF10, OPCML, CAMK4, IFT52, DUSP14, MFAP3, PDIA6, UHRF2, DOCK2, TMEM176B, FBLN2, CDC42BPA, SLC16A2, TMEM154, RFX5, NPSR1, DTD2, MEIS1, GMPR, SACK1D, WFDC6, ITGA9, CMPK1, OSM, VIPR2, CPVL, TAPBP, EYA4, MOCS1, AKIRIN1, ADCY10, CLVS1, KRAS, GPC6, RPL28, POMP, RFTN1, MMP16, BNIP2, STING1, DDX21, TTLL10, DDX31, TMEM164, MMP15, SLC68A1, MACF1, TPM3, SPARCL1, MRPL54, NADSYN1, ELOVL7, PRPF6, BABAM2, C2CD2L, CLPSL2, ATP5MC2, MCF2, PPP1R12B, PLS1, AGBL4, ZSCAN22, SLCO6A1, TBX1, RYR1, FKBP9, MRPS22, GREM1, C2CD2, SPTB, FBRSL1, ALX3, C21orf58, SLC6A13, RTL4, PYGB, KLHL28, PRKCB, DORIP1, CTIF, PARP12, GNAO1, RRN3, SPX, CBLN4, RASGEF1B, CRMP1, PSMB1, BRMS1L, SPATS2L, MGRN1, COL3A1, DBX1, CASZ1, RAB11A, PHOX2B, RNF157, OTX2, PARD6G, RB1, TBX3, ERC2, SUCLG2, RADIL, SPRY1, TMEM63A, PRKAR1B, TMEM150C, CELF1, LRRN1, CAMK2B, HECTD3, TIMM8B, FAT3, RNF111, NMU, GREM2, CHLSN, EN2

Column: 13148_2019_805_MOESM2_ESM.xlsx-b_smoking-Unnamed_3
Genes (39): ZNF423, PPP1R16B, SMARCA4, HIVEP3, GNL3L, IL31RA, CARMIL1, THADA, PHF20, LDLRAD1, WDR72, PCDHGB1, KCNMA1, CARD11, CD53, QKI, AHRR, SEMA3E, SBNO2, TNPO1, PGAM5, MNS1, LMX1A, RUNX3, NTNG1, NID1, PIAS4, SETD9, OAT, AGAP1, UBAC2, PCDHGA4, HS2ST1, PCDHB13, SLC49A4, MRPL41, ZNF385D, PBX3, TRIM71

Column: 13148_2019_805_MOESM2_ESM.xlsx-c_BMI-Unnamed_3
Genes (46): LHFPL2, BBIP1, CAV3, NALF1, FOXN2, P4HA2, IGF1R, NAGPA, SUGCT, NUTM1, ADA2, PCCA, SASH1, TLX3, TNFRSF19, SPIRE2, ST3GAL1, RHOH, FAM177B, IMMP1L, TMEM244, TNXB, USP22, CDR2, FBXL13, DTNB, DLG2, PAOX, MICU3, VPS11, ACSF2, TCF12, NINJ1, JADE2, RUFY4, GFPT1, CXCL3, RASL12, KPNA1, KANK2, TMEM101, STARD4, GATM, ARID4B, ADGRG1, MAP3K7

Column: 13148_2019_805_MOESM2_ESM.xlsx-d_WC-Unnamed_3
Genes (65): VWA5B2, MYBL2, RASL12, ARID3C, FRMD6, ADA2, MICU3, LDHAL6B, SCAMP2, MAP3K7, EMD, FGD4, SPIRE2, PLEKHH1, DLG2, POC1B, FBXL13, VPS11, TCP11L1, SAMD5, LRRIQ1, ULK4, RPS6KA2, ATP2C2, OR52J3, SASH1, DNAJC11, CLU, PEG3, ADAM19, TNFRSF19, TAS1R2, BAHCC1, PDE2A, GTF2B, DNAAF4, MCPH1, B4GALT2, ANKRA2, EGFL8, ST20-MTHFS, EIF6, TRIP11, ZC3H14, TMEM101, ST3GAL1, EPB41L4B, EVI5L, PMPCA, LHFPL2, NR5A1, ACOX3, LSM5, INPP5A, MYLK3, C1QTNF8, ACSF2, TOP1MT, SFSWAP, ADAMTS15, JADE2, TMEM244, MTSS1, FAM177B, AOPEP

Column: 13148_2019_805_MOESM2_ESM.xlsx-e_lipids-Unnamed_3
Genes (121): TTYH3, KCNU1, HMX2, MZT1, TXNIP, SUPT3H, ADAM12, FLII, CMIP, TRAPPC10, PTPRZ1, LAMC2, TK1, CCNA1, OSBPL2, CADPS, ZNF716, RASA3, VWA8, GIPR, NTAN1, KRT18, OSBPL5, MFHAS1, RNLS, KIF3A, GALNT18, TACC3, ADGRG6, NEU4, IREB2, SP5, SCUBE1, LY75, PRDM2, TENT4A, ITGA1, ENAH, TUBB3, BAALC, DAW1, NUP93, ZBTB8A, ARFGAP2, DDR1, ABLIM3, IQSEC3, TRIM26, FARP1, NPLOC4, FAM171A1, FOXP4, NIT2, MAP7, BRDT, ADAD1, RAB5C, SIDT2, TRPV1, CAMKMT, WDR4, DNAH17, CBY3, ECPAS, OTOP1, FBXL3, DIP2C, SMARCA4, PBX3, FNTB, ZFHX3, APCDD1, UBE2C, MUC12, CA9, ADGRG7, MAPRE2, WBP4, TP53I11, TENM4, ZC3H8, IL33R, ZFP69B, SERGEF, AP1AR, PCNX2, ALKBH7, AJAP1, NFATC4, RERE, ZDHHC14, DNAH3, TREX1, PER2, JPH1, SLC38A10, VPREB3, SFI1, ZNF444, LITAF, SNX29, MICAL3, IGF2R, NPFFR2, SLC6A18, KIF17, CALCA, TXNRD3, DMPK, WDR89, CAMK1D, SLC44A5, CYP2B6, IL22RA2, ZNF134, SHROOM3, APBB1IP, DLG5, CACNA1C, HHAT, MARK2

Column: 13148_2019_805_MOESM2_ESM.xlsx-f_CRP-Unnamed_3
Genes (69): DUSP3, PRDM16, AMIGO2, SORBS1, CAVIN1, PGBD5, RDH13, ESF1, SND1, AKAP8L, IQCJ, TNC, IGSF9, KCNK9, MBTD1, CAMTA1, PTDSS2, ZNF704, DPP6, DPP10, DIP2C, TGFBRAP1, PHYHIP, AGPAT3, VPS53, ZNF487, CHRM5, MBOAT2, MYO7A, FBXW8, GSS, ZFHX3, CACNA1A, RNF150, SNAPC2, CERS1, DCBLD1, CARD8, CYP26C1, STX18, TSNARE1, SLC20A2, CCNF, CCND1, SH2D6, TRAK1, VSTM2A, WDR27, ZNF529, MBNL1, DHRS13, PCDHB14, RFTN1, POU4F1, TPD52, F2RL3, ATP2C2, EPDR1, TLK1, KLHDC8A, DOCK9, CDH13, SEMA4D, IGF1R, ITGAM, SLC26A6, FANCM, AKAP13, ARHGAP24

Column: 13148_2019_805_MOESM2_ESM.xlsx-g_age-Unnamed_3
Genes (54): SEMA3C, GDAP1L1, ESPN, ELOVL2, PEG3, PTPRN2, ACOXL, DAAM2, SYT16, CMC2, CADM4, RBM5, ABAT, SUCLG2, HDAC4, SLC5A10, TAB2, SEMA6A, CD1C, ZSCAN18, MEOX1, CCNJL, EBF4, RNFT2, NOX4, MEIOC, PIP5K1C, ANXA4, CA10, PINX1, TRIM59, MMP17, YAP1, FARP2, FLI1, CHL1, SLC22A16, SLC15A4, STX2, FAM241B, ZNF84, ZCCHC12, LAMA1, PLPPR2, CTSD, CERS2, WBP2, WDR25, S1PR5, NXPE1, GSTO2, MYLK, LASP1, CREBBP
